Paper: PMC12367896
Gene lists read by software from the paper's tables and supplementary files (Rummagene). Names were converted to human gene symbols, whatever the organism studied; row order is not kept.

Column: 13353_2024_917_MOESM1_ESM.docx-0-Gene
Genes (10): CRIPTO CDKN2A B4GALNT1 PROM1 ERBB2 HPRT1 SOX9 FUT3 GAPDH TWIST1
